Source: Rummagene, which extracts columns of genes from supplementary tables. Genes are given as human symbols even where the study used another organism, and not in the table's order.

Genes (326): RRN3, UMPS, ARFGAP2, NKX3-2, PPP1R18, COX5A, PRPF19, PRKCD, DDX20, NFKBIE, NXF1, ATRX, CCNT1, RNF19A, UBE3A, KLHL24, USP36, CLPX, MDH2, RAP1GAP2, TTK, TBX2, CCT2, PRKAG2, SMU1, PRKD3, KLC2, ARMC8, CDON, PIKFYVE, GLIPR1L2, MAPKAP1, TLN1, NAA10, RMC1, NFKB1, CDK7, EPHA7, ADPRS, PRP4K, ZNF598, ARF1, CYLD, ITLN1, NOTCH1, HUWE1, TSC1, ANXA3, PABPC1, NUP54, EPB41L2, SYVN1, IRAK1, FMNL2, FAM135A, ARFGEF1, ECE1, ABCC4, PTPRE, PPIP5K2, LRBA, ZNF609, PA2G4, B4GALT1, PCGF3, SLC4A2, EPRS1, EIF4G2, PSPC1, APBA1, UBAP1, GCLC, NARS1, HNRNPM, TM9SF2, BCL6, KDM3B, MAPK6, NUP88, SYNJ1, ATP6V1H, GMEB1, PSMD1, PPFIA1, EGR3, ERN1, TPP2, CDC27, RB1CC1, PLBD2, RIPK3, RACGAP1, SHMT2, PSMB6, CRAT, EXOSC10, YWHAE, ARFGEF2, ATP2C1, JMJD6, CDC14A, PHIP, SEC24C, FLOT2, PDE4D, HDLBP, NUCLEOLIN, EIF3E, DDX10, VWF, CEP350, NAV2, ASCC3, ITGB1, COG5, SAR1A, TRA2B, AHR, KAT7, CUX1, NIPBL, CAPN7, WDR33, PREP, USP6NL, DERL1, SPEN, BCKDHB, WEE1, FRYL, SELE, SLC4A11, AARS1, SLMAP, PARP1, ATP6V1A, COPB1, YARS1, CDK5RAP3, NPHS1, CELF2, FLOT1, RFX3, RAB3GAP2, PPIB, PSME4, HADHA, DNM1L, CTTN, RPL31, AP2A2, PRPF8, NSF, CLCN7, ZC3H7B, EWSR1, ANKRD11, NUFIP1, TRAF3IP2, RMND5A, COPS5, RPL3, CTSA, PDIA5, MAPKAPK5, EIF3B, HIPK2, YTHDF2, PPM1D, RANBP2, KAT6B, XIAP, GRB10, MYH9, STK36, FEM1B, NRBP1, DLAT, SOX6, SRSF11, UBB, ARHGAP33, SUPT6H, GNPTAB, RUNX3, ZCWPW1, CDC5L, RPS14, NUP98, RPL10, HADHB, HSP90B1, USP16, PECR, CLCC1, SNRNP40, SHMT1, GNAI3, YWHAB, ETS1, ZEB2, ARNT, CRELD2, LDB2, GCC1, ADD3, ECHS1, YKT6, CSE1L, PXN, VTI1A, MCPH1, SMARCD1, CTBP1, HDAC8, PAXIP1, CYC1, DHX9, PARP14, SEC24B, H3-3A, SCAF8, CREBBP, NDUFAF1, MAP4K5, BCOR, NT5C2, ALYREF, SHC1, PDCD11, AKT1, PRKACB, FEM1C, UBE2D2, YRDC, CBL, FRS3, ARHGEF11, SMARCE1, SCAMP2, KIF21B, ITGA7, CD63, USP2, METAP2, RAD21, UGGT1, P4HA1, ZFHX4, ARID1A, FBXO11, TOP2B, NUDT8, VPS45, KANSL1L, KIF9, MED1, USP24, PTBP1, H3C2, ILKAP, PPP1R13B, DENND4A, DCAF8, ANXA11, PLK1, TCF25, ARHGAP45, MLXIP, BIRC2, NONO, VIM, CSNK1A1, BECN1, IQGAP1, CIAO2B, DNAH7, POLR2C, EDRF1, OGT, TMEM67, DNAH8, CRNKL1, EEF1A1, CELF1, NDRG1, YLPM1, LRRC63, PIGA, EFR3A, PPWD1, OGDH, TPM1, TFE3, MAP3K1, COG6, CSPG4, XPO1, PXK, BCL3, TUBA1A, DNAJC2, TFPI, MCM7, RBM5, BLTP3B, EFTUD2, ACAP2, NFE2L2, EEF2, AHSA1, PSMB7, ARL3, TXNDC11, ACADVL, GORASP2, PKN2, ATAD2, CALU, CDK16, TOP2A, EP300, COPA, TAF4, SRRM2, HAL
Column: NIHMS1509772-supplement-Table_S4.xlsx-Gene_Set-Unnamed_0
Caption: and human hematopoietic bone marrow (Fig. 2i left, Extended Data Fig 6a, Table S2, **S4**)

Genes (108): TMEM67, MAP3K1, RB1CC1, HUWE1, OGT, COPA, DNM1L, CDON, RPS14, RAD21, EEF2, CREBBP, MDH2, CTSA, KLHL24, PRPF8, YARS1, NFE2L2, RAB3GAP2, CYC1, GNPTAB, SMARCE1, MCPH1, COX5A, AKT1, CTBP1, PRKAG2, PIGA, ATRX, GNAI3, TPP2, DNAH8, ITGA7, LRBA, TPM1, NONO, ECE1, DNAH7, VWF, YWHAE, BCOR, COG5, CDC14A, XIAP, HADHA, OGDH, B4GALT1, CYLD, ATP2C1, PAXIP1, DCAF8, ECHS1, ANKRD11, NAA10, UMPS, ZFHX4, IRAK1, HAL, TSC1, UBE3A, VPS45, NKX3-2, PRKCD, SLMAP, CBL, HDAC8, H3-3A, SLC4A11, SEC24C, AARS1, SYNJ1, BCKDHB, KLC2, ACADVL, TUBA1A, NT5C2, GCLC, KAT6B, TFE3, ANXA11, PPM1D, ADD3, ATP6V1A, UBB, PIKFYVE, NPHS1, NDRG1, ARFGEF2, EWSR1, NIPBL, RPL10, EFTUD2, DLAT, VIM, EP300, NOTCH1, ZEB2, TRAF3IP2, NFKB1, BCL6, RANBP2, CLCN7, PPIB, ARID1A, PDE4D, MYH9, NDUFAF1, COG6
Column: NIHMS1509772-supplement-Table_S4.xlsx-Diseases-Unnamed_8
Caption: and human hematopoietic bone marrow (Fig. 2i left, Extended Data Fig 6a, Table S2, **S4**)

Genes (972): MYLIP, CAPN7, ARF3, PPP1R18, TCF25, NARS1, ZNF226, ACOT9, POLR1B, RACGAP1, MED1, BNC2, DYNC1H1, COL4A2, KANSL1L, PRDX4, RPS6KA5, SIRT7, KLHL28, LYST, MIDN, AIFM1, TUBA1A, DCAF8, NID2, STAG2, NPC1, LINGO2, SRP54, DMXL2, KIF15, C1QTNF4, SOX5, TBK1, MYBPC3, SMPD3, SYNE1, TASOR, LRP2, PDHA1, DNAJC2, FRS3, NRBP1, GCC1, SLC6A8, YKT6, COPA, SRGAP3, YBX1, RERE, ACAP2, NICN1, CUX1, NLRC5, ITGA7, PTBP1, TRIO, PTPRB, NME2, P4HB, U2AF2, RPS14, PRSS2, PABPC1, KIAA0319, EEF2, DGKD, SLC2A9, ZNF609, ABCC5, ITLN1, TRPS1, PDE4DIP, RAPH1, ZFHX4, TLR1, RAB11FIP4, ITPR2, ESRP2, SHANK3, PAPSS1, ALYREF, LAMC1, WRN, GNAQ, THSD7A, NKX3-2, YEATS2, TLE4, GALNS, DPP10, CTSC, COG5, HADHB, KAT6B, SEMA4A, GLIPR1L2, FRYL, FMNL2, ATP9B, SMC2, TOP2B, CCT2, CCNI, ACE, SPCS3, LTBP3, TPST2, PRKCD, MMP2, ARNT, SHMT1, PHKB, LPCAT2, OAT, SEMA3E, ATP6V0A1, FNIP2, ZNF83, GTF3A, FEM1C, OGT, TFPI, HLF, RMND5A, PCSK5, NDUFAF1, DDX54, CRAT, WDR26, ZZZ3, VCPIP1, KCNQ5, BCL6, COX5A, UMPS, DIP2A, ALAS2, NOTCH3, UBE2R2, STK40, OXSR1, ABCC1, PIK3C3, ACSS2, LARS1, SELE, ZC3H12A, DAGLA, EIF3B, FCHSD2, TOP2A, PRPF19, PLK3, TEK, AHSA1, PIK3CG, RNF213, PTBP3, PI4K2A, MAP3K1, CTNS, ACSL1, MAPKAP1, RASGRP1, USP47, LDB2, DLEC1, PECR, MTHFD2L, LRBA, FLNB, CCDC88A, ITGA9, NUCLEOLIN, YLPM1, SARDH, CNPPD1, B4GALT1, SLK, PIGG, CERK, ZRANB2, NCOR1, RNF19A, HECA, UBE2D2, OGDH, WSB1, UBR2, MCM7, ECE1, SLC38A7, RIPK3, PTPRE, DISP1, NUFIP1, SCAMP1, ACADVL, TRAK1, CANT1, KCNIP3, YRDC, AARS1, CREBBP, CYRIB, TRIM2, ARFGEF2, ABCC4, TNNT3, LITAF, PXN, DNMT3A, SLC6A6, ADAP1, WDR91, TNNC1, PPIB, SGSM3, ATP6V1C1, SMAD2, EP300, FLOT1, NR4A1, KIF5B, PPM1D, CD63, ACO1, CELF1, NAGPA, MBNL3, SLC44A2, BCL3, CILK1, TRAPPC10, NFKBIE, ARHGEF12, RPS11, NFKB1, PA2G4, RALGPS2, ITSN2, SCYL2, ARL5B, UBXN11, IFT74, FOXO3, COPS5, IRF5, ASCC3, UBE2O, UTRN, SHROOM3, TNS1, RASSF2, IRS1, PARP14, KLC2, ABCG4, SLIT2, SYDE2, ODC1, WDR4, NUP54, TRAF3IP2, DDX31, NFAT5, HYCC1, TRMT5, ITSN1, MYBPC2, PDE4D, SHMT2, CHD7, FOS, ATP6V1H, RSPH10B2, DNMBP, MYH9, APC2, APPL2, ADD3, STAT5B, GNAI3, PIKFYVE, ARAP1, MARK2, ATP8A1, SEC24B, CLCN7, UBE2U, MED12L, RUNX3, SLC4A11, ITFG1, PHLDB1, EXOSC10, PIK3AP1, COL4A1, EEF1A1, NIPBL, NSUN7, LRP1, MYO1B, WDFY3, RFX3, CLCC1, SPEN, VASN, PLA2G7, USP44, KIF17, YIPF3, CDK16, DYRK2, CDON, ERN1, HERC2, SLC7A6, METAP2, NAV2, ADPRS, HDAC4, NBEAL2, BRSK2, CDC14A, ANKRD11, ILKAP, DNAH8, SPCS1, SNRK, RALGPS1, TRIP12, NKX2-1, JAG2, CTTN, DDX10, NUP88, GPR155, PRSS23, ZNF598, IGF1R, SPIRE1, TRMT6, SLC22A4, METTL3, ARHGEF11, DUSP16, SCFD2, JUN, EDRF1, CCNT1, PPARG, CRELD2, B4GALT6, PAK2, UQCRC2, PDCD11, NOP14, ITPKB, CYP26B1, DLL1, DLST, GCNT2, ZNF282, SVIL, WDR47, ALPL, TXNDC11, AKT1, RNF10, RAPGEF6, DNAJC10, JMJD6, UBE2E2, EXTL3, TENT5C, MAP2K5, UBE2D1, GMPS, BTAF1, DENND4A, ITPR1, PIK3R4, SOX6, RIN2, CECR2, HBS1L, PCYT1B, NDRG1, NUP98, STK36, CEP350, TXNRD2, FGFR1, GATM, RHBDD1, DHX9, GRB10, XPO1, CACNB2, H3-3A, RAB3GAP2, COL5A1, SIAE, CTBP1, PLCB4, PSMC3, CAP2, BICD1, CTNNA2, SLC2A1, CAMK2G, TMEM86A, USP33, SOX2, TTC27, NAB1, COMMD2, CSPG4, UBXN7, BRD2, ITGA4, EPB41L2, TRA2B, GCH1, TLN2, ECHS1, SPEG, TPM1, DYRK1A, PHF20L1, TSC1, NPHS1, UGCG, PARD3, SNRNP40, ASH1L, TBC1D2, LONRF3, ATP6V1A, UGGT1, LDB3, RPL36A, AP2A2, PIGA, ADCY9, COPB1, MOB3B, CSE1L, BDP1, ZNF277, SAT2, H3C2, KIF13A, EIF2AK3, CDO1, MAPK6, YME1L1, AASS, ARHGAP10, CSNK1A1, PPP1R13B, ELL, PLXNB1, ZMYM1, RICTOR, ZNF532, FLT1, SFI1, VPS45, ANXA3, UBAC1, SOS1, ANGPTL1, EGR3, RNF144A, PTPRR, EIF3E, CD109, TM9SF2, MYLK, SCRIB, LUC7L2, VCP, VWF, ZCWPW1, HAPSTR1, PAX5, TLN1, TSHR, B4GALT5, ACLY, GGA1, GLIPR1, CREB5, FLNC, GYS1, CKM, ARHGAP5, ZFYVE9, UCP2, GREB1, NRP2, CASP8, CDK7, VAV2, FAT4, SDHA, GORASP2, SPTLC2, SLCO4A1, ACTB, ARHGAP33, NT5C2, MYO10, CYP2U1, HDAC8, NUP107, ZDHHC17, SLITRK1, RB1CC1, EWSR1, SLC38A4, RBM23, TOPORS, P4HA1, ZSWIM5, SLC75A1, UBAP1, HADHA, NOTCH1, MAPKAPK5, FHL2, MAP2K4, UBE3A, NSF, BHLHE40, YTHDF2, ABR, STRN3, SPTBN1, PXK, AFF4, RC3H1, COX6B1, SORL1, PPFIA1, FLOT2, PITPNM1, KDM3B, WDR45, SMARCD1, SCAF8, CYLD, VPS18, PIM1, PFKL, VAV1, HLCS, BCOR, TUBG1, DDX20, RNASET2, RGL1, UBXN6, TIAM2, COTL1, WDR33, USP24, BMP3, MAP4K5, STK32B, CHRM3, TFE3, KLHL24, FBXL2, TLE3, YWHAB, DOCK1, FADS3, PASK, RHAG, ZMIZ2, ANK3, DMD, PLCB3, LRRC63, SEMA5A, CDC27, RPL10, SYVN1, COG6, ZFP36L1, SRSF11, NDC80, CAMK2D, EPHA5, KPNB1, PCGF3, PKN2, CTBS, TIMP2, CPT1B, HSPG2, TIGAR, ARHGEF18, FUT8, KAT7, NXF1, HGS, FAM135A, MAP4K4, SH3GLB1, CELF2, GMEB1, PNP, ATAD2, SULT1B1, NBEA, PRKAG2, RNF13, ETS1, PRKD1, IDH3G, SLC6A12, CTH, BIRC6, RHPN2, ARL3, IGFALS, DUSP8, LRRC1, GPR107, ERG, CBL, ADCY5, NHERF2, NAA10, ITIH4, CALU, MAP4K3, DST, PRKACB, ITIH5, KYNU, FEM1B, PLXNB2, LAMA2, CDKL1, FBN1, PLA2G4A, MINK1, TCERG1, TBC1D2B, SAMD4A, IRF1, LRP5, IBTK, PDE3A, BCKDHB, ACTN1, PSMB6, SLC8A1, SHC1, ARF1, P4HA3, GTF2E1, ATP2C1, PTK2, RSBN1, VIM, RRN3, USP2, SUPT6H, SH3BP5L, UBE2K, DNAH7, YWHAE, IDS, HUWE1, MOXD1, ARFGEF1, RBM5, CARD11, PTPRF, FRY, CLPX, ITGB1, MDH2, ANKRD27, ARMC8, SLMAP, TMEM67, ASCC2, ROR1, TRIM71, GNPTAB, FZD10, PARP1, PSMB7, USP36, EHMT2, UBB, PRP4K, CCNF, BLTP3B, SEL1L3, PSME4, BIRC2, SORT1, MRAS, IP6K1, PTPRD, APBA1, WT1, PRKG1, SEC24C, FGD2, USP6NL, NR2F2, WEE1, ADPGK, CD55, PPIP5K2, PRKCQ, PHIP, ZC3H7B, EXT1, DLG4, NONO, RASIP1, ASXL1, NUDT8, FBN2, FGD3, FNDC3A, UPP1, CDC5L, CRISPLD2, USP32, GAS2L3, SLC18B1, HNRNPM, RPS6KC1, HIPK2, EIF4G2, TAF4, SKIC3, DIXDC1, MAP4, TET2, GSK3B, WNT7A, AHR, TRIP11, MB21D2, PSAP, SLC4A2, MAP1A, DTX2, ZNF160, CLIP2, SBF2, PRPF8, SGPP2, SECISBP2L, WWC2, SLC16A7, BEST1, EPB41L3, FBXO11, ARFGAP2, RBM38, NFE2L2, EPHA7, NCAPG, CASZ1, SNED1, PAQR9, YARS1, BCL11B, DYNC2I1, NNT, PTPN14, CCNL2, PLK1, PLBD2, MLXIP, DNA2, STK17A, FMNL1, GCLC, SCUBE3, MCPH1, VPS13C, FGD4, FMN2, CRNKL1, DERL1, DMXL1, SLC27A2, SELENBP1, HSP90B1, MYO7A, DHRS13, EPHA2, CTSB, ETHE1, PLEKHF2, CYP1B1, DKK3, TPP2, B3GALT5, A2M, DLAT, SLC16A9, SYNJ1, FBXO3, RELCH, SH3PXD2B, POLR2C, DCUN1D3, VTI1A, KAZALD1, COG3, INSR, TSR1, TTC13, ZNFX1, RNF123, SEC24A, SLC16A1, ANGPT2, CKB, FLRT2, MYH10, TRIB2, RAI14, ACTA1, BAZ2B, EFTUD2, LOXHD1, BUB1, PRKD3, BLZF1, XIAP, THADA, H2AJ, UPF1, NCKAP1, ARRDC3, QSOX1, CHN1, IRAK4, DIAPH1, ZC3H15, PROX1, ACP5, CPT1A, RANBP2, TNNT2, AMFR, FNDC3B, KCTD10, SLC9A5, IQGAP1, ZEB2, BRPF3, MSL2, RPS20, NR6A1, ATRX, FLCN, HAL, PI16, TNRC18, USP16, ADRB2, RAP1GAP2, PCDHB16, TFDP1, EPHB3, SMG1, KLHL20, GLDC, PTEN, DNAH2, RAD21, KIF9, SORBS2, CIAO2B, RELN, RPL3, PDHB, PGM2, KIF21B, CCND2, NDE1, DNM1L, ABHD13, TRAM1, OGA, KCNJ2, STXBP6, EFR3A, CHADL, ENTPD5, PAPOLG, CORIN, PDIA5, FSCN1, CASP2, SLC6A15, WDR43, PREP, RPL31, TBX2, TTK, SNX25, IRAK1, UBE3B, CTSA, RHOBTB1, SCAMP2, ALPG, ARHGEF3, ADAMTS1, RBPMS, KREMEN1, BECN1, EPRS1, PSMD1, BROX, ZNF341, MKNK1, BCAT1, LPAR2, SMARCE1, BLTP1, PPWD1, PLEC, PBX1, SESN1, ARL8B, GRK6, CYC1, PSPC1, TSPAN13, SMC6, RAB43, HDLBP, CC2D1A, OLFML2B, CLTC, SMAD1, ALOX5, PC, SRRM2, CDK5RAP3, ARID1A, MTHFD2, RGS12, KLHL21, SAR1A, SMU1, ITGA6, ANXA11, USP9X, PAXIP1, L3MBTL1, BMP2
Column: NIHMS1509772-supplement-Table_S5.xlsx-Figure_2-Botryllus_Endostyle_Blood_assosiated_DE0_05; NIHMS1509772-supplement-Table_S2.xlsx-Gene_lists_used_in_study-Unnamed_8
Caption: recognition or lysis and C-type lectin, a domain contained in human NK cell receptors (**Table S5**)

Genes (187): MAFA, LASP1, IRX6, PUF60, MKNK1, MKNK2, WDR5B, CD9, PTPRR, FMO4, FMO1, ROR1, EXT2, RAC2, FOXL1, IRX3, DRC7, SLIT1, DBX1, DCXR, CELF5, FXR1, ADK, RAC3, PTPRA, DHRS2, OBSCN, BAZ1B, NFE2, ALS2, PURG, HIF3A, JUND, CNIH1, SPNS3, ZNRF1, UBE4B, HMCN1, UBE4A, SNTG1, ACTN4, LGR5, TNNT2, TPR, CD151, UBR5, TLE3, DPF3, CPSF2, MUC5B, PREX1, LRP4, NVL, ERF, CNIH2, PURA, DHX8, CNGA3, CIRSR, CELF3, EPAS1, TLE1, LRP6, EXT1, POMP, FOXI3, AZIN2, HDAC1, TIE1, CNGA1, PAMR1, SNX3, FSCN1, ACTN2, GLI1, NAA16, BAG1, CLMN, ARNT2, NACA, SNX11, IRF4, IPMK, LDB3, FER, PMS2, MORN1, JUNB, LGR4, PTPRK, PRDX6, ACTB, FSCN2, MATN1, PRDX2, HDAC2, ROR2, SNTG2, PTPRE, FMR1, IRF9, PURB, CCN2, TLL1, TNNT3, AP1M2, UBB, ARNT, NAA15, SPNS2, JUN, ETV3L, FOXA3, SMTN, FOXI2, CPSF3, FOXA1, HIF1A, IRF8, HACE1, ITCH, POC1B, AP3M1, TLE4, TNNT1, CDCP2, FOXI1, XBP1, LRP5, CD63, MAF, CNIH3, PTPRS, CBS, FXR2, ZEB2, FOXA2, CIAO1, ACTN3, ACTN1, CCN1, ACOX1, CUBN, GLI3, FSCN3, RIOK3, CENPV, MUSK, CELF6, PHF10, MAFB, ZNRF2, CADM2, IRX4, SNX12, PREX2, CNN2, EXTL1, DBX2, MIDN, TFPI2, ACOX2, SEC13, SYNE1, RHPN1, HIBCH, RAC1, SYNE2, HUWE1, HLX, HDAC3, HINT1, WDR5, AP3M2, NRAP, GLI2, FOXG1, SPNS1, CMC2, ETV3, AZIN1, DHX16, ACOX3, RSPH1, ZEB1, PRDX1, HINT2
Column: NIHMS1509772-supplement-Table_S5.xlsx-Figure_2-Ciona_robusta_based_on_Ogaswara_et_al_2002_In_Situ_Hybridization_blood_assosiate; NIHMS1509772-supplement-Table_S5.xlsx-Extended_Data_Figure_6-Fig_ED6c; NIHMS1509772-supplement-Table_S2.xlsx-Gene_lists_used_in_study-Unnamed_10
Caption: recognition or lysis and C-type lectin, a domain contained in human NK cell receptors (**Table S5**)

Genes (159): SLC16A10, CFAP221, CFAP206, LCMT1, EFHC2, DNALI1, ANK3, ZMYM1, DRC11, DNAH7, DYRK4, CFAP77, CCDC166, CFAP61, DNAH3, STPG1, ANKRD37, ARMC3, SPAG8, BBOF1, TTN, NME8, KIF6, KLHL10, FIBCD1, CCDC63, CATSPERT, DRC5, LACTBL1, STYXL1, ABCG4, CFAP54, HEATR4, TTC6, RAB23, CUL3, DRC4, CFAP43, C10orf67, AK9, CFAP161, QRICH2, SVEP1, CCDC62, CFAP45, DDHD1, COQ10B, TTLL10, ABCA3, ADGB, ODAD4, SPATA17, CFAP52, ZMYM6, LRP2BP, CAMK2A, ADCY8, RIDA, NT5C3B, TPM3, PAQR9, ADAM12, IQCH, CCDC146, RPAP2, TEKT1, DNAH9, CIMAP2, C2orf81, CFAP74, MNS1, DLGAP5, ODAD2, CFAP97D1, CCDC40, WDR88, PSMD10, CFAP58, ZNF665, SPATC1L, LRRC72, CNGA1, DNAH8, PRSS48, MYBPC3, ERICH6, PDE10A, CFAP46, CKMT2, DYRK2, EFHC1, FAM184A, DNAH12, CFAP57, CFAP251, NAF1, RIBC2, LRRIQ4, UBE2U, LRRD1, RSPH14, CCDC39, TTC29, LRRC74A, DNAI1, CDKL2, ZMYND12, IDH3B, HYDIN, DRC10, XRRA1, AK7, C11orf65, GAL3ST1, TLL1, CFAP44, CFAP47, STPG2, DNAH6, RSPH4A, TRIM54, DNAH10, EFCAB8, ADCY10, ATAT1, APC2, BAIAP3, PLG, DRC7, CFAP157, CFAP299, OTOA, ANKRD60, EFCAB6, FAF1, MDH1B, CIMAP1B, CFAP70, CATSPER3, NME7, CSMD3, CSMD1, REEP5, NLRC5, PDE4DIP, LRRC1, CFAP69, MYLK3, SPEF2, ZNF41, WDR97, TPM1, USP2, CEP63, CKB, PHTF2, MYH7B, CIMIP1, CFAP126
Column: NIHMS1509772-supplement-Table_S5.xlsx-Extended_Data_Figure_4-Fig_ED4c; NIHMS1509772-supplement-Table_S2.xlsx-Gene_lists_used_in_study-Unnamed_5
Caption: recognition or lysis and C-type lectin, a domain contained in human NK cell receptors (**Table S5**)

Genes (59): PGBD4, ORC1, IP6K1, ZMYM1, FOXK1, PKD1L3, SLC44A1, SUPT6H, LRP6, ZNF136, MADD, AADAT, TTN, CCNI, NRBP1, ANKRD11, PXDN, CHD2, ARHGEF10L, SCAPER, SLC30A2, VPS13D, PDS5B, PI4K2A, TRRAP, NUP188, UNC80, PALS1, EXOC5, CSMD2, FIBCD1, SLIT2, KLHL20, STIM2, MEGF8, CHN1, CACNB2, HAO1, NBEAL1, ADGRL2, SFI1, GCN1, ZNF544, GRWD1, FAT1, PRKACA, TPMT, PKD1L2, BIRC3, HARBI1, MUC5AC, RWDD4, HEATR5B, PPARG, FNDC3B, TPSB2, DNAH5, MAP2K1, EXO1
Column: NIHMS1509772-supplement-Table_S5.xlsx-Extended_Data_Figure_4-Fig_ED4d; NIHMS1509772-supplement-Table_S2.xlsx-Gene_lists_used_in_study-Unnamed_3
Caption: recognition or lysis and C-type lectin, a domain contained in human NK cell receptors (**Table S5**)

Genes (99): YARS1, SVIL, SLC8A1, PA2G4, MMP2, SKIC3, PI4K2A, ATP2C1, SHMT2, IRF1, CYP2U1, SYNE1, ABCC4, SRGAP3, TBK1, PPIB, SEC24B, P4HB, PRSS23, CILK1, SLC16A9, ZC3H12A, JAG2, KIF15, NR4A1, GLIPR1L2, FGD2, PTPRF, U2AF2, PREP, TNS1, RSPH10B2, FBN1, WDR45, RFX3, ITIH4, AMFR, FBN2, NR6A1, ALAS2, CDKL1, PKN2, TET2, PDE4DIP, MINK1, IP6K1, NKX2-1, BMP3, KAZALD1, TAF4, ZNF609, STK17A, CTSA, YRDC, PRKD1, SMC2, FBXO3, KLHL24, EIF3B, FGD4, DKK3, FOS, CAMK2G, DNAH8, OGT, HAL, VWF, RASGRP1, CRELD2, PTPN14, USP9X, DAGLA, BIRC2, PPARG, RHBDD1, WDR33, UPP1, STRN3, TLN1, ANXA11, SLC6A15, QSOX1, FUT8, ARHGEF12, CRISPLD2, IRS1, ATP8A1, RAB3GAP2, PLA2G7, FLOT1, MYH10, FOXO3, DUSP16, KLHL21, MYBPC2, EGR3, BCL11B, DENND4A, FAT4
Column: NIHMS1509772-supplement-Table_S5.xlsx-Extended_Data_Figure_6-Fig_ED6b; NIHMS1509772-supplement-Table_S2.xlsx-Gene_lists_used_in_study-Unnamed_9
Caption: recognition or lysis and C-type lectin, a domain contained in human NK cell receptors (**Table S5**)

Genes (982): LRP2, ATRX, YWHAE, PPP1R18, TNRC18, BIRC6, TPP2, ITIH5, CCNF, FAM135A, SH3GLB1, WDR45, TRIP12, RERE, GCLC, LITAF, LAMC1, CDON, MDH2, ZNF532, DLAT, CLIP2, GSK3B, BROX, KREMEN1, STAG2, ZMIZ2, SEC24A, GORASP2, NRP2, PPP1R13B, BEST1, LRP1, PIKFYVE, CNPPD1, DMXL2, FLCN, CTNNA2, PSMB7, RASGRP1, USP24, PDIA5, TLE4, IGFALS, TTK, ATP5F1A, GMPS, DLST, GLIPR1, ZC3H7B, HDAC8, DOCK1, HDGFL2, PLK3, SMC6, DMXL1, MIDN, TRIM71, KPNB1, DCAF8, POLR2C, ARL3, ARF1, CAPN7, HERC2, COX5A, CUX1, H3-3A, ANGPTL1, SRGAP3, SHROOM3, ACOT9, CKM, ARFGAP2, AHSA1, ETS1, SLC75A1, DKK3, ILKAP, SBF2, ANK3, DST, LAMA2, ATAD2, FBN1, MYO10, IBTK, RNASET2, CARD11, YEATS2, CKB, TRIM2, ESRP2, ASCC2, NRBP1, CRISPLD2, PRKCD, COX6B1, PTBP1, EIF4G2, GCC1, TUBA1A, SESN1, PAXIP1, BCKDHB, HADHB, SVIL, CAMK2G, EXOSC10, KIAA0319, TFE3, PROX1, UBE2R2, GGA1, PTPRD, CLPX, MAP1A, SHC1, CRAT, DENND4A, RPS14, THADA, TRIP11, TBK1, UBE2E2, LRBA, WDR43, USP44, RBM23, NCAPG, EFTUD2, EWSR1, CDK7, ZFHX4, LOXHD1, RFX3, PDE3A, EIF3E, ABCG4, DHRS13, SNRK, LPCAT2, PIK3AP1, IP6K1, RPL10, KAZALD1, YTHDF2, SORL1, COL5A1, EPRS1, VPS13C, NDRG1, KCNQ5, PABPC1, OGDH, SEC24C, DTX2, FMN2, ATP6V1H, EFR3A, UBE3A, YLPM1, ITGA4, FOXO3, GNAI3, WT1, GCH1, GLIPR1L2, KYNU, ARID1A, SOX2, LRP5, GTF3A, CELF2, CLCC1, NDC80, SGSM3, OGT, SLC38A4, KAT6B, MKNK1, PRKD3, RIPK3, RNF19A, CASP2, PIGG, ANXA3, ADPGK, VASN, COG3, ARL5B, PDCD11, ZNF341, TRMT5, PPIB, VPS45, CACNB2, EGR3, STK36, L3MBTL1, RUNX3, PSAP, BCAT1, CTTN, ACO1, BRD2, ATP9B, JUN, ECE1, ARHGEF11, PC, MAPK6, MAPKAPK5, GAS2L3, WWC2, KDM3B, MED12L, RAPGEF6, NDE1, SNRNP40, P4HA1, NT5C2, PRKAG2, SOS1, TMEM67, CPT1B, KANSL1L, NUP54, SNX25, PTPRB, ZZZ3, LINGO2, APPL2, CASZ1, MAP4, SRRM2, FUT8, ARHGAP10, PRSS2, UBXN6, KLHL20, TSHR, MCM7, NR6A1, NNT, UBE2U, SLC27A2, TRAPPC10, IGF1R, ARHGAP33, JAG2, ELL, BICD1, TLN2, RPS6KA5, ARMC8, TNNC1, DLL1, DNAJC2, GRK6, KLHL28, SCFD2, SLCO4A1, PRKG1, PIM1, TLE3, MB21D2, RHBDD1, IFT74, ACAP2, HUWE1, SOX5, MYLK, NID2, SPEN, PI16, PTPRE, RPS6KC1, UBXN7, DNMT3A, RBPMS, RNF213, BCL3, DNAJC10, PITPNM1, SEMA3E, DDX54, LUC7L2, HGS, ALYREF, TEK, SOX6, PHIP, SH3PXD2B, PLEC, P4HB, NBEA, RAD21, UBE3B, ODC1, HNRNPM, SLC4A11, COG6, BRSK2, IDS, COTL1, DNM1L, DUSP8, POLR1B, RB1CC1, CD109, CTNS, B4GALT6, KLHL24, STK32B, TCERG1, MRAS, RPL36A, YRDC, PARP1, PCYT1B, SECISBP2L, TPST2, ZFP36L1, B4GALT1, SMARCD1, FMNL1, MSL2, CIAO2B, COPB1, USP36, TBC1D2, PIK3CG, FBXO3, MYO1B, ZRANB2, ABCC5, IQGAP1, ITSN1, ACADVL, CTBS, NFAT5, RELCH, BIRC2, PTPRF, ZC3H12A, FAT4, BECN1, PPIP5K2, IRAK1, SMPD3, DLEC1, KIF9, AIFM1, RAI14, CARMIL1, TUBG1, SEMA4A, ITPR1, PAK2, ATP2C1, ARFGEF2, PTBP3, EPB41L3, KIF15, TPM1, ITPR2, GATM, EXT1, FNIP2, OAT, PTK2, RAB43, KAT7, SCAMP1, GNAQ, PLK1, RAPH1, FRS3, NPHS1, PRSS23, H3C2, SPEG, TTC27, PLCB3, DNAH7, SELE, SCUBE3, SMC2, PRP4K, HAL, NARS1, RGS12, TNS1, BRPF3, ZNF160, SUPT6H, GPR107, STK40, MED1, YME1L1, METTL3, WEE1, ITIH4, ARHGEF3, ATP5F1D, YKT6, RIN2, SELENBP1, SH3BP5L, MAPKAP1, ITLN1, DPP10, RC3H1, SORBS2, P4HA3, PRPF8, PI4K2A, ERG, DGKD, NSF, SCAMP2, BTAF1, TBX2, ARFGEF1, RACGAP1, ACSS2, CERK, BUB1, BLZF1, NME2, NKX3-2, SLC6A6, HDAC4, PASK, MTHFD2L, MTHFD2, CCND2, MYO7A, PKN2, B3GALT5, WDR91, FCHSD2, UBAP1, KLC2, ZSWIM5, ACTN1, ATP6V1A, ALOX5, COPS5, STK17A, TIGAR, SLC2A1, PXK, ANGPT2, PRKACB, GTF2E1, BMP3, NDUFAF1, SMU1, CALU, ACSL1, LONRF3, PLBD2, DYNC1H1, WDR47, TTC13, CDC14A, PFKL, BCL6, DERL1, SIAE, DCUN1D3, MLXIP, ANXA11, GRK3, LDB3, LPAR2, NUFIP1, MAP2K5, USP9X, CYP1B1, FLNC, LARS1, A2M, PNP, ALPG, NAV2, TLR1, IDH3G, EP300, PAX5, DDX10, DNMBP, DYRK1A, ZNF83, CSE1L, APC2, GNPTAB, CAMK2D, ITPKB, PARP14, CPT1A, AP2A2, FBN2, DNA2, SRSF11, PRDX4, SLC6A8, AHR, RAP1GAP2, RNF123, UBR2, KIF13A, CTBP1, MINK1, ETHE1, CDK16, CCT2, BMP2, NFKBIE, H2AJ, RPL31, EPHA2, CYLD, PRPF19, RELN, USP33, FNDC3B, TSPAN13, PCGF3, OGA, SEL1L3, CORIN, HDLBP, SLIT2, ITFG1, TRMT6, BHLHE40, TRPS1, VCP, ZNF609, BDP1, EPHA7, CAP2, NBEAL2, ZC3H15, VPS18, SARDH, TNNT3, CDK5RAP3, TNNT2, MYBPC2, CILK1, SPTBN1, RNF144A, CDC27, LRRC1, SLC22A4, MOB3B, ASXL1, TXNRD2, MAP4K4, PCSK5, ZNF226, EPHB3, NXF1, EEF2, PBX1, SLC2A9, ECHS1, MARF1, PTEN, RPL3, ATP6V0A1, IRAK4, ACP5, CD63, SLC18B1, UQCRC2, SEC24B, KLHL21, TCF25, CC2D1A, NOP14, ABR, EEF1A1, TXNDC11, MYLIP, CREBBP, DNAH8, PLXNB2, PXN, UPP1, FRY, VAV1, CYP2U1, CTH, SLC38A7, UGGT1, PA2G4, ARHGAP45, SLC6A15, PSME4, MAP4K5, MAP4K3, TSR1, PSMB6, ZNF598, NUP98, NFKB1, DYRK2, COL4A2, MYH9, IRF5, ATP8A1, SGPP2, ZNF277, IRS1, FOS, HBS1L, TASOR, ADRB2, ARHGAP5, SLC44A2, DUSP16, PARD3, BCOR, FLNB, FEM1C, SCAF8, PAPSS1, RHOBTB1, VAV2, GREB1, CLTC, BICRA, PLEKHF2, PCDHB16, BNC2, RHPN2, USP47, MOXD1, RALGPS2, NCKAP1, SLC9A5, SAMD4A, USP32, ROR1, ADD3, CSPG4, RAB3GAP2, SMARCE1, USP16, GMEB1, CHD7, RSPH10B2, EHMT2, CDC5L, KCNIP3, NOTCH3, SYVN1, FGFR1, CD55, PDHB, COPA, PGM2, SLC16A1, ENTPD5, ARRDC3, TLN1, TOP2A, PREP, NKX2-1, ARNT, SPTLC2, EPB41L2, PHF20L1, VCPIP1, TRAF3IP2, UCP2, VWF, ITGB1, KCNJ2, MYBPC3, ZFYVE9, DNAH2, PDHA1, GPR155, GALNS, PIGA, USP6NL, UBE2D1, UBXN11, GLDC, RASIP1, ARAP1, SPCS3, PTPN14, CHRM3, RICTOR, FGD2, B4GALT5, FZD10, ANKRD11, PRKD1, MMP2, FLOT2, HIPK2, PLXNB1, CELF1, SMG1, UBE2K, NPC1, PDE4DIP, NUDT8, SLC16A7, PHKB, NAGPA, WDR4, RNF13, SULT1B1, FEM1B, FBXL2, PLA2G7, WRN, NUP88, FHL2, NUCLEOLIN, NIPBL, JMJD6, TBC1D2B, ITGA9, CTSB, NONO, DIP2A, CLCN7, ITGA6, FMNL2, ABCC4, SLC8A1, ARL8B, TRIO, FADS3, TIAM2, USP2, SCRIB, RBM38, FSCN1, MAP3K1, KIF5B, DIXDC1, UPF1, SHANK3, DMD, SPCS1, MARK2, TSC1, KIF21B, NAB1, FLOT1, PPWD1, NR4A1, RPS20, EIF3B, HLCS, RMND5A, CTSC, ERN1, PLA2G4A, SLMAP, ASH1L, XPO1, DLG4, FLT1, FNDC3A, SLC16A9, NAA10, COMMD2, CRNKL1, RASSF2, BAZ2B, C1QTNF4, UBB, SYDE2, UBE2O, GYS1, THSD7A, AKT1, TMEM86A, ADPRS, MAP2K4, ADCY9, PPM1D, ARF3, ITSN2, EDRF1, YIPF3, ADAMTS1, COL4A1, CCNL2, ALAS2, WNT7A, CASP8, TET2, PSPC1, OLFML2B, SAT2, CECR2, HLF, NR2F2, UGCG, ZEB2, YWHAB, KCTD10, CSNK1A1, PSMC3, ACTB, BCL11B, DHX9, PPARG, PRKCQ, UTRN, ANKRD27, CYC1, SORT1, ZCWPW1, NHERF2, QSOX1, SKIC3, CYP26B1, UBE2D2, ACE, PIK3R4, PAPOLG, RRN3, WDR26, INSR, RMC1, DDX20, UMPS, SLK, ACTA1, EXTL3, STAT5B, SLC4A2, CCDC88A, OXSR1, PAQR9, NFE2L2, NICN1, TFDP1, HECA, DDX31, FLRT2, LRRC63, MCPH1, U2AF2, PHLDB1, TOPORS, TRAK1, AARS1, HSPG2, ASCC3, CEP350, YARS1, HAPSTR1, BLTP1, AFF4, RALGPS1, RPS11, CTSA, FBXO11, MYH10, TOP2B, RHAG, SAR1A, SLC7A6, BLTP3B, UBAC1, AMFR, WDFY3, EIF2AK3, RANBP2, SMAD1, METAP2, FRYL, TAF4, TIMP2, CYRIB, TRIB2, HYCC1, TENT5C, SNED1, RBM5, CRELD2, TM9SF2, SHMT2, LTBP3, TRA2B, COG5, SIRT7, NUP107, DIAPH1, CCNI, YBX1, WSB1, SRP54, ABCC1, HSP90B1, ZNF282, ALPL, SLC6A12, PTPRR, CBL, PDE4D, DYNC2I1, ZMYM1, NOTCH1, FGD4, STXBP6, EPHA5, RNF10, FGD3, ATP5PD, LYST, SEMA5A, APBA1, XIAP, PIK3C3, SHMT1, ZDHHC17, MBNL3, CDO1, CDKL1, CANT1, HADHA, WDR33, ADCY5, VIM, CHADL, CHN1, SYNE1, SYNJ1, VTI1A, ZNFX1, ITGA7, NLRC5, PSMD1, ARHGEF12, SFI1, RAB11FIP4, DAGLA, RSBN1, SPIRE1, ARHGEF18, ADAP1, IRF1, PLCB4, GCNT2, NSUN7, PECR, CCNT1, ACLY, CREB5, ABHD13, GRB10, SCYL2, STRN3, SMAD2, TRAM1, RGL1, SLITRK1, PPFIA1, LDB2, NCOR1, KIF17, TFPI, DISP1, SDHA, ATP6V1C1, AASS
Column: NIHMS1509772-supplement-Table_S2.xlsx-Gene_lists_used_in_study-Unnamed_7
Caption: known to be expressed in vertebrate blood and hematopoietic systems (External Data Fig 4a, **Table S2**)

Genes (42): MYH10, TBC1D9, SLC18B1, PLCB4, PURA, FZD6, ALDOC, SNW1, FKBP1B, MYO10, PRKG1, CALML4, PTPN14, CHRM3, SRC, PSMA8, C1QTNF4, ALDH1A1, NOTCH1, SLC23A2, GKAP1, HPGDS, TTC8, FAM135A, MPDZ, NHERF2, CMBL, LIN28B, FBN1, TIE1, NBEA, GLRX3, TTC19, KHDRBS3, MYL10, DPYS, MSRB3, IFIH1, DMD, SLC22A3, DNAL1, NLRC5
Column: NIHMS1509772-supplement-Table_S3.xlsx-Gene_Set-Unnamed_0
Caption: 34, and mammalian hematopoietic stem, progenitor and myeloid lineage cells (Fig. 2a, Tables S2, **S3**)

Genes (18): MPDZ, NOTCH1, IFIH1, PRKG1, TTC8, PTPN14, PLCB4, LIN28B, DPYS, FZD6, DNAL1, MSRB3, TTC19, SRC, CHRM3, DMD, FBN1, PURA
Column: NIHMS1509772-supplement-Table_S3.xlsx-Diseases-Unnamed_8
Caption: 34, and mammalian hematopoietic stem, progenitor and myeloid lineage cells (Fig. 2a, Tables S2, **S3**)

Genes (20): KIR3DL1, SLAMF7, KIR2DL4, CCR5, KIR2DL1, CD226, CD7, KLRC2, PTPRC, FUT4, NCR3, KIR2DL3, CD27, CD48, KLRG1, TNFRSF1B, B3GAT1, KLRB1, TIGIT, KLRK1
Column: nihms-1509772.nxml--Panel1
Caption: cells (CD49d, CD57, BHF), Concanavalin-A, and alkaline phosphatase (AP) expression (Extended Data Fig. 1-2, **Extended Data Tables 1**)  Screened antibodies by CyTOF for binding of B. schlosseri cells.A screen of 49 antibodies that would cross-react with B. schlosseri cells and could potentially differentiate cellular populations. Symbol: represents the element, mass: is the elemental isotope mass, antigen: is the human antigen against which the antibody was produced, antibody clone, and antibody supplier. CyTOF column represents whether the B. schlosseri cell population was positive or not, low means less than 1% of cells were positive. FACS column represents whether there was binding by the same antibody clone by flow cytometryCD2CD61CD94LILRB1CD309CD8CRTAMCD84Notchlclecl2ACDllc2B4CD4KIR2DLS1KIR3DL2CCR7CCR2CDllbactCD34CD33NKG2ACD56DNA

Genes (16): CD4, KLRC1, CCR2, LILRB1, CD34, KLRD1, CD8A, CD84, KIR3DL2, ITGB3, CD33, CRTAM, CD2, CCR7, NCAM1, KDR
Column: nihms-1509772.nxml--Panel2

Paper: PMC6347970
